Paper: PMC9100953
Source: Rummagene, which extracts columns of genes from supplementary tables. Genes are given as human symbols even where the study used another organism, and not in the table's order.

Column: fgene-13-833694.nxml--Gene_name
Caption: A total of 4,4**3**  Top ten down-regulated methylated m6A-modified RNAsNSFPPP1R14ATBX15NAIPNPAS2AC016526LRRC37A2ARHGEF35RTN4RL1
Genes (8): ARHGEF35, LRRC37A2, NAIP, NPAS2, NSF, PPP1R14A, RTN4RL1, TBX15

Column: Table1.docx-0-Gene_name; DataSheet1.docx-0-Gene_name
Caption: Click here for additional data file
Genes (11): ALKBH5, CBLL1, FTO, GAPDH, METTL14, METTL3, RBM15, RBM15B, VIRMA, WTAP, ZC3H13

Column: Table1.docx-1-Gene_name; Table1.docx-3-Gene_name; DataSheet1.docx-1-Gene_name; DataSheet1.docx-3-Gene_name
Caption: Click here for additional data file
Genes (5): BTBD2, FADS2, HPS1, NUP214, SLC38A10
